Paper: PMC5693895
Gene lists read by software from the paper's tables and supplementary files (Rummagene). Names were converted to human gene symbols, whatever the organism studied; row order is not kept.

Column: Table2.DOCX-0-Antibody
Caption: Western blotting was performed as previously described (Wu et al., **2**)  Click here for additional data file
Genes (7): STAR, PCNA, CYP11A1, CYP17A1, LHCGR, CREB1, SMN1
